Paper: PMC3216539 (part 2 of 3)
Gene lists read by software from the paper's tables and supplementary files (Rummagene). Names were converted to human gene symbols, whatever the organism studied; row order is not kept.

Column: srep00052-s1.xls-Clean_PTIs-CRK
Caption: Supplementary InformationDataset 1
Genes (941): DDX20, ELP1, INS, PTPRN, PIAS3, CDH1, DLGAP1, AP1B1, SFXN3, MAP3K7, ORM1, SLC6A2, CCL11, RGS20, GLO1, RAF1, RDX, LGALS4, CLTCL1, KAT2B, NOS3, SERPINE1, MAOA, ITGB3, IL1RAPL1, HPRT1, DRAP1, RGS22, HSPA2, CANX, PDIA3, FLNC, SUV39H1, FOXF2, CHGB, CLTA, HNRNPR, SELPLG, BAG6, HIC1, ELOC, GTF2F1, KRT5, IGF2BP1, NUCLEOLIN, HSP90B1, GRIP1, RANBP9, GOPC, PFN2, KPNB1, TJP3, JUN, UBC, STRAP, H1-4, IGSF21, DDR1, YWHAZ, APPBP2, RXRB, XPO6, USF1, HSP90AB1, CHRD, SGSM2, SORBS1, CXCL8, MDM2, PPIA, CALR, YWHAE, HCN2, TLN2, NOD2, SMARCA2, PDCD6, CACNB1, MAP3K14, TNK2, NQO1, SQOR, FKBP1A, PFDN6, PTPN4, FDPS, XPO1, SNTA1, ITSN1, YWHAG, PPP2R2A, KMT2B, F2R, UNC119, GSTK1, AKT3, UBLCP1, SLC12A2, PDZK1, PSMA6, HTR1B, MED29, EPCAM, YBX1, CIRSR, IGF1R, PRSS1, PRPF8, RET, ATP2A3, CKAP5, PDCD6IP, ACE2, FAM120A, APOA2, CRMP1, SIKE1, ACAP1, GRIA3, UTP14A, IKBKB, MED28, RPF2, LPAR2, PROCR, CA2, APBA1, PTPRS, TRIP13, PPFIA3, OSBPL5, KRT18, SLC9A1, FOXO1, OPRK1, FAAH, H1-2, P2RX7, ITPR1, CNTNAP1, PRKDC, TRIP12, EFNB1, MSH5, LIN7C, PRKCA, RRM1, ING1, CEP43, PPBP, COPS6, MED8, PRDX1, CCND1, PSMB10, PTGS2, CXCL9, ITGAL, GAK, EPB41L3, NOP2, PIK3C2A, RAD51, GAB1, CRKL, SLC12A4, SLC22A6, MMP9, HAX1, DLG3, TMEM43, VPS13A, NCKAP5, PRKAB1, TBL3, SIN3A, EGFR, PTPRO, SNX4, STAT3, ELOB, TRDMT1, LAMC2, ENO1, NPM1, FN1, PKP4, ANKLE2, CCR5, KRT14, MED31, HID1, PCMT1, IL6ST, SCNN1A, RCN1, NDUFS6, AKAP5, SNX6, MAP3K3, LRRFIP2, GRB2, TPSB2, MLST8, DTNB, CTNND1, CCR1, DNAJB1, PICK1, ANXA2, PPP2CA, CATSPER1, CTTNBP2, PDGFA, DHX36, C7orf25, RPTOR, PPARGC1A, MPDZ, CDC73, KLK6, SPICE1, CLCN3, TPT1, ADAMTS13, RIC8A, EIF2AK3, TAP1, VPS4A, SHANK3, DERL1, SERPINA5, CRP, SPOP, RBBP5, GEMIN4, FHL2, WSB1, PSMB5, SMARCD3, SNRNP70, ERBB2, PDE4B, PPARD, CKAP4, STRN3, PRR13, EFEMP2, TTYH3, DNASE1L2, FASN, PRKG1, SH3KBP1, FKBP2, SERPINA1, NCF1, FOXM1, ITGB2, S100A9, COLQ, AKAP6, FGF2, EIF2B1, HNRNPA2B1, PPP2R3B, BCL2L1, NHERF2, EEF1G, PPME1, LCP2, ABR, GPC2, GEM, PTK2, CEP126, SFN, TOP2A, UTRN, PPP2R5B, KRT6A, CXCL11, EEF1A1, PTPN3, TOP1, DNAJA1, ADRM1, MYCN, PEA15, PTK2B, TRIM41, KCNMA1, OSTF1, ADCY8, PRKCD, NBR1, KRT17, GAB2, GLIS2, RPS6KB1, XRCC5, GH1, GC, PPP1R9B, NCK2, PAX7, MAPK3, CACNA1B, SF3A1, PPFIA1, DDX21, TULP4, RCN2, PA2G4, ACADSB, SPDEF, KCTD17, WASF1, SRC, H1-10, KITLG, LCN2, HSPA5, BTC, SNTB1, CSMD1, THBD, ICAM3, HDAC9, VCP, PFDN5, DLST, ADRA1D, HDAC2, SHC1, UBR1, JAK1, FAM107A, SNTG2, DAAM1, CDON, TUBA4A, CRK, LRIF1, DSP, NLRP1, THRA, RALBP1, RACGAP1, RXRG, CCR2, SMARCC1, CRYZ, EMD, MTA3, NR2F1, NCK1, PTPRC, ATP2A2, PPARA, EPHB4, CLN5, AKR1C1, RIF1, RYK, RASSF1, SUMO2, PTN, CXCL2, CCT4, OGN, PDE4D, TSKS, KRT8, PPP3CA, RTL8C, CSTB, DDX23, CUL1, SOS1, TP53, TRO, TMEM74B, SEC61A2, DDC, NDRG1, ESR1, IL1R1, CTDSP2, PIK3R3, COPB1, KIDINS220, SAFB2, ALCAM, LPL, FCGR2B, SYNJ2, FGFR1, DNM2, SKP1, EPS8, MED25, CTNNB1, PDE3A, APOL5, NUCB2, TERF1, RAP2A, PARK7, CCT5, SMARCD1, KIT, CCR4, TRIM29, FGG, ERBIN, PSMD2, PGR, CCT6A, PLEKHA6, PSMB3, COTL1, NIN, RYR2, RPS6KA4, RING1, CDK7, NCOA2, SCARF2, WNK3, MAPT, ATXN2L, EFTUD2, HNRNPF, CAPRIN1, GHR, PNO1, F2, SNTB2, PSMB4, STRN, IMPDH2, EIF2S1, SNRNP200, ERG28, MUC2, FASLG, TFG, SNX8, HCLS1, RACK1, RRM2B, BCAR1, SLC24A1, DLGAP4, PTPRB, NHERF1, SMARCA4, CATSPER2, TCF7, MAPK1, SLMAP, CSK, EXO1, SLC22A3, THRB, PTPN2, ATP5F1B, TUBA1A, CAPNS1, ACSL4, ERBB4, PIK3R2, TCF7L2, VBP1, VTN, RNF2, TLR3, MUC13, GRIA1, CCDC85B, CAV1, LIG1, PSME1, SGO1, PPP2R1B, MAPKAP1, KAT5, VTA1, BCR, PSMC3, MAPK8IP1, TIAM1, ADRA1B, NSF, RNF5, LMNA, PARP1, KCNMB1, KCNH2, SLC25A3, SRM, TCP1, INPP5D, RASA1, FXR2, RABGAP1, RB1, LEO1, CDCP1, RABGEF1, SVIL, PKP2, CTTNBP2NL, KCNIP2, CCNH, KAT7, SRSF1, XPNPEP3, TGOLN2, HIF1A, CHD3, SNRNP40, PSMB1, SLC6A3, ADORA2A, PXN, APAF1, HEATR1, CACNA1C, HNRNPU, TMBIM4, FGB, TUBB2A, THEM6, MBP, XIAP, DST, PTPRK, PPP2R1A, NPPB, VAV1, GULP1, HSPD1, RUVBL1, CSMD2, ADRB1, CDK4, CLINT1, SETDB1, PTPN9, KRT1, RPP38, SMAD1, TRIP6, PSMD1, NSD2, AHSA1, SGK1, FOXO3, ATP1A1, MUC1, PSMA3, SNX1, NONO, PRTFDC1, CCT3, FYN, DAXX, CFTR, IGF1, TMOD3, FANCI, MED17, EPRS1, S100A7, SNAPIN, HTR6, H1-6, HNRNPL, ABCA1, CSE1L, FLOT2, SERPINC1, HNRNPH1, SCN5A, PSMB2, TUBB, HNRNPA1, GNAI2, TP53BP1, IKBKE, YBX3, TGFA, ATP1B1, ATP6V0C, TCOF1, C1QA, AR, NKX2-1, HOXC10, BMP8B, FGFR2, TBK1, RAD51C, FGFR3, PLAUR, UBQLN1, UBE2D2, CYTH1, TBP, ATM, YWHAQ, PRICKLE3, HSD17B4, AIFM1, STAM2, PPP2R5D, PEX19, SEMA7A, RGS12, PDGFRB, CP, PIAS1, TXN, POR, SH3GL2, HSPB1, KIFC2, PSME2, LYN, CSNK2A1, TUBB1, CACNA1A, UBA1, VWF, F8, ARRB1, DAB2, USP33, SFPQ, ZBTB17, CCT8, FAU, STAC3, MAP1A, PTPRJ, RAC3, UBQLN4, RUNX3, EWSR1, MAP2K5, HEXA, DNAJA2, TCF4, NR2C2, EP300, TUSC2, NCOA7, PIK3R1, FUS, CACNB3, DHX9, PSAP, CBL, GNAQ, LMO7, MMP2, TGFB1I1, ZZEF1, MKI67, TPM3, GYS1, CNTFR, ALDH2, ACTB, HNRNPA3, ARNT, FBL, DISC1, CLCA1, NALCN, IFI16, SNRPA1, IRS1, NCOA1, SLC9A2, NCOR2, DNAJA3, HMGCR, TTR, NTAQ1, CYP11A1, HSPA9, DLGAP3, SEC13, RAN, HSPA8, AKR1B1, OBI1, NCOA3, ESR2, SORL1, AKT2, TIMP2, FASTKD4, ALOX12, PCM1, CASP3, PRR5, TYK2, PTPN12, MGST3, ARHGEF12, SOS2, PFDN2, C1QC, TRAPPC3, PPP5C, ZNF253, CYCS, SYK, NBEA, CD59, RXRA, EPS15, FGA, SH3BGRL, MDFI, SUV39H2, TOP2B, TMPO, PLCG1, SLC25A5, SH3BGRL2, CHP2, CLEC3B, BIRC7, MAGI2, TNS2, IPO7, ASMTL, QPCTL, HSP90AA1, EPHA2, TP73, RIN1, ACLY, DPP4, PLD2, FAT1, CDAN1, SYT1, PPP2R5E, PTPN11, TOPBP1, PRR14L, RAC1, STRN4, RIN3, RHEB, SEC61A1, FIP1L1, ETS1, IGBP1, PIM1, BAG1, IMPA2, WFS1, ELAVL1, STX1A, TJP1, CASP1, MTOR, EIF2B3, HCK, PREX2, LGALS3, BEND5, POLR2B, NCOA6, DDX17, PPFIA2, TSC22D4, DISP3, KCNIP1, SIN3B, USP19, PPP2CB, UBE2D4, CALU, PIK3C2B, ANKS1B, PSEN1, ZBTB16, LIMA1, ATAD3A, NR3C1, MS4A5, TYMS, SURF2, DARS1, FLNA, ADRB2, ABL1, RBX1, PRR14, AQP1, PPP2R2D, GRN, UBE2I, MTA1, NOSTRIN, WDR5B, NOTCH3, KRTAP4-12, SP1, SPEN, HNRNPK, CASP8, JMJD1C, NIF3L1, PDGFRA, STUB1, SLC23A3, SLC2A1, MED1, CXCL5, SNX9, GNMT, KCNN1, SLC35F6, BCAR3, SLC3A2, ANXA1, CEP170, GSTP1, CXCL12, PTPN6, APP, AKAP12, CBLB, CAV2, ABCC9, TGFBR1, TSG101, TRPV4, NCOA4, CXCL10, PLG, ARHGEF11, CERT1, S100A4, ATXN10, PRLR, RFX5, IL6R, PSMD8, AIP, GSK3B, UBE3A, GNS, CACNA2D2, MBD1, PSMB7, TRAF6, FCGR2C, PDPK1, PTPN1, CACNA1I, FEZ1, NEDD4, GPR45, S100A11, RBM48, EPPK1, ICAM1, B3GNT9, PSMB9, XPOT, SPTLC1, PTPRG, CASP9, HNRNPC, INSR, LRRC59, NFKB1, REPS1, ABCB1, FYB1, CNBP, PREX1, PSMC4, CELSR3, YWHAB, ASH2L, MTA2, STAT5B, HSPA1L, PPP2R5C, AKT1, CACNA1G, RICTOR, NUDT18, RBBP6, DDX5, ERBB3, SSTR2, NTRK1, ADAM15, IL1A, THRAP3, ADRA1A, GAPDH, LRP1, ATP6V1A, YES1, CCT7, PLEKHF2, RPS3A, BRCA2, AHSG, CCT2, IER3, GSKIP, GNA11, DDX3X, CTNNA1, YWHAH, STAT5A, HCN4, SF3B1, NAT10, MAT2A, RORA, PPARG, MAP3K1, ADAM10, FAM110A, PPP2R5A, CDKL5, PRMT2

Column: srep00052-s1.xls-Global_My-DTome-acenocoumarol
Caption: Supplementary InformationDataset 1
Genes (799): GRIP1, AKT1, LEF1, ASIC1, UBQLN4, MAPK3, OXSR1, PARD3, MIA2, PA2G4, NFS1, SOS1, LRSAM1, TMPO, SMAD9, HDAC3, ABCA1, CHRNA7, GABRD, DUSP7, KCNH7, CASP4, CLNK, TRDMT1, JUN, DNM3, NEK3, PKD1, MDFI, ZFYVE9, GAD1, GRB2, CKAP5, HTR2C, TJP1, DBH, ANXA1, G3BP2, TNFRSF1A, DENND10, HIF1A, PPFIA3, MBIP, PSMB2, PSMD1, ADRM1, ESR2, SMARCA4, NUAK2, GABARAPL2, DMTN, RCOR1, DAG1, SERPINA5, AKT1S1, PSMD4, TNIK, BCAP31, FGF2, DENND2B, DAPK1, SELP, NOD1, PRKAB1, BTF3, HCFC1, PIN1, MAP4, CENPA, EXTL3, NUMBL, PIAS1, RRM1, KISS1R, PIAS3, ATF7IP, NEK6, TAB2, DAB2, IGF1R, POLR1B, GABRA3, PDCD10, CDC42, GP9, SF3B4, RPL13, IRS2, DEK, TPSAB1, SCNN1G, INPP1, POLD1, UBE3A, ATRX, UNC119, TUBB1, COPS5, CAST, IGBP1, MAP4K1, PTPN1, CCKBR, MAPK1, NKX3-1, RAD23A, DDR1, SUPT5H, PINX1, MED1, ATP5F1C, MAP3K1, APBB1, HDAC4, CHM, CXCR2, SSR1, GTF2IRD1, ALOX5, PFKFB1, CDH2, HTR1B, SNX12, JDP2, SLC5A1, BCAR3, ABR, MOB4, CFTR, RANBP2, ABCB1, TRAF1, VHL, MYRIP, DSTYK, DAXX, PSMD10, FGFBP1, SH2B3, MAP3K5, TK1, IFI35, ASIC2, RPLP1, SYK, KRT8, CNOT1, PTPN22, NCOA6, WRAP73, PTK6, BMX, RXRB, DOK4, TAB1, TP53, KIF13A, AIRE, SGO2, EIF3B, PPP2CA, USP12, MAP2K1, CABP1, DSP, SELENON, FLNB, NKD1, TRIM39, STK25, IRS1, USP25, AGO4, DPP8, DLGAP2, POMP, PSMD13, TM4SF1, PRX, HSPD1, TRADD, RPA2, GABARAP, TMF1, HTR4, PSMB5, KLK3, AGO3, SUMO2, VTN, PRKACA, PTPRC, ABL2, HOXC8, DLGAP3, UCHL5, GSTZ1, SLA, ACTB, TGDS, FGA, OSBPL10, PLAU, IL6, PRKCA, MMP9, NGFR, PTPRG, STK11, SAP18, FHIT, TELO2, ANKZF1, EP300, MAP3K8, APC, FGFR3, IKBKE, CA2, PSMD11, CTNNA1, EFNA5, RTN4, IRS4, MARK4, PLA2G2A, TLR4, BCL11B, PTPA, SMAD2, CACNB2, ARHGEF12, ANKS1A, ABCG5, RPS19, TUBB2A, CD22, TNFRSF10D, TDO2, ICAM2, DRD2, CD3D, LIG3, SIRT3, RAPGEF1, MDM2, DMD, CCNA1, GJA1, AXIN1, CPXM1, CACNA1I, USP32, PPP1CC, DARS1, UHMK1, GP1BA, NCOA2, CCR10, PRAF2, DOCK3, TNS4, PAGR1, ELK3, CD40, ERBB4, ADA, PGR, MTNR1A, PFKM, CHRM3, OTUD4, FGF13, LIN7B, F8, PSMC4, ADRB1, PPARG, RHEBL1, PSMD6, SCN5A, C6, SIK2, DUSP15, CYCS, PDE5A, ETV6, EPX, PDIA2, SLC9A1, PPARA, SMARCD1, SMARCE1, RNF14, EIF6, LGALS9, ASAP1, EDF1, AKR1B1, ARR3, DOK6, GRK2, KIT, MRFAP1, BICRA, AHSA1, HTR1E, WNK2, APOA1, PDE4B, MCC, PLCG2, VAV2, SH3BP1, RXRA, FYN, STRIP1, AHR, CACNA2D3, SAT1, FDPS, GSX2, ALDH1A2, CHUK, PTPRS, VPREB1, SHC3, PAK2, NHERF2, MYBL2, PSMD8, DLG3, MRPS26, NPVF, MAP3K3, AKAP6, LCK, ACTN4, CASP3, APPL1, PRR5L, PAFAH1B3, CDH5, EWSR1, NCK1, PSMB8, CDKN2A, APBB2, COL1A2, ASAP2, ARHGEF11, ATN1, ESR1, PIK3R2, TRAF2, MAD2L1, APP, CTTNBP2NL, NCOR1, CUL7, AQP1, MAPK8IP1, NQO1, PSMC1, MEPE, DPP4, SNX3, NR5A1, PSMD14, RIPK2, ABI2, DOK5, CHD3, SLC24A1, PDPK1, FANCC, FGFR1, HLA-B, SMYD2, PRSS23, LAMP2, CSF2RA, NFKBIA, ZAP70, FGR, PNN, ITGB2, EGFR, FCGR2C, PASK, PALM2AKAP2, DKKL1, PSMD5, SLC23A1, FKBP1A, SNX17, HSP90B1, IP6K2, CACNA1B, SLC6A4, CSDE1, BRD4, PRKCE, FHL1, PRRC2A, PRLR, PPP2R2C, FTSJ1, HTR2A, FASN, RIPK3, CBL, NRIP1, GZMA, FLNA, PTPN4, GRB10, EIF4E, CACNA1C, GH1, PTPRR, LSM1, PIK3C2B, EZH2, GSTK1, SUV39H2, PACSIN3, NFKBIB, PPME1, USP19, CDC73, TUBG1, SCNN1B, F2, TRAF6, SH2D2A, PTPRK, PLG, DLG2, AREG, ITGAL, TRAF3IP3, CMTM8, PTEN, ARRB1, CXCL1, KRT18, NMT2, SHC2, LRP2, SPNS1, RABAC1, NCKIPSD, TPX2, CDH1, CASP1, BAZ2A, STK26, FASLG, HERPUD1, CTNNB1, TCF4, VAV1, HSPA4L, PNRC2, SHANK2, USP3, CRP, GRIA2, MAP3K4, PTPRH, HLA-E, GAB2, CISH, CANX, YWHAG, CXCL12, CDC37, HTR2B, PSMA6, STK24, NFKB2, NLRC4, SMARCC2, IER3, BIRC2, HDAC10, AMBP, ARL15, DLX4, HPRT1, PSMB1, SERPINE1, EIF4A2, PHACTR2, ITGA2B, VAV3, PLAUR, GSK3B, DRD3, YWHAB, SMAD1, NDRG1, BCL9, PTPRO, THRA, APBA3, PAAF1, ZC4H2, RHOB, ITGB1, THRB, CTTNBP2, NELFB, NGF, DNM1, RET, FLACC1, PRKCI, FANCA, ARF6, ARAF, SMAD3, RIOK3, LTBP2, USPL1, CBS, GNMT, ELF3, MPDZ, PRKAA1, USP42, TGOLN2, NOS3, TLR2, PTPRJ, CUEDC2, CD19, ORC1, PUF60, RAD23B, CD4, NUMB, CASP8, SNTA1, BTRC, SORBS3, PDGFB, VPS13A, RIMS1, TSC22D1, ZBTB17, PAX3, PICK1, ABL1, DLGAP4, NR1H4, CTSD, RB1, ID2, KDM1A, RASA1, CSDC2, RIPK1, MYC, PDGFRA, ATP1A1, DEAF1, GAPDH, ERBB2, FCGR2B, TNFRSF14, PPP2R2B, SOS2, BLK, ADAMTSL4, RRM2, HUS1, YWHAZ, ATG5, FHL2, FOXH1, ASB16, ITGB3BP, KCNH2, ITGB3, DDX21, COPS3, CDC27, GHR, HSP90AA1, CD59, PIK3R3, USP14, CAMLG, APPBP2, DMWD, TMPRSS3, RXRG, PTPRN, NHERF1, KCND2, PPP2R2D, DDX24, PSMD7, PTPRB, SERPINB9, CACNA1F, HDAC1, NAMPT, RPL7, SCG2, CD2AP, ITGAV, MAPK13, UPF3A, BICD1, SH2D1A, GOPC, PEBP1, BRCA1, ATAD2, RARA, PSMC6, GTF3A, EEF1G, DUSP1, SH2B1, NFKB1, EFS, FKBP8, RRAS, RPS6KA5, F2RL2, AGTPBP1, CHD9, AR, PLAT, NEDD4, PSMA3, NCBP1, ADRA1B, ALDH2, ID4, FLNC, SMURF2, CALM3, ABI1, NTRK1, DYNC1I1, SYNJ2, DDX41, SYT1, YWHAQ, ORM1, FCGR1A, BRAF, RGS2, ACHE, RPS6KA2, KRABD3, EPB41, DTNBP1, PTPN12, ABCG2, BCL6, ABCB6, PTPN6, CYP4F2, PRKD2, MAPK8IP2, DCP2, PECAM1, MTNR1B, LAMA4, DLGAP1, AGTR1, INSR, CBY1, YWHAH, MED25, MME, GRB14, PLCG1, TULP4, FGFR4, PHB2, ICAM1, ERBB3, ANKS1B, SNX8, AGO2, PTGES3, MED14, SERPINC1, APAF1, NFKBIE, CCL2, PHLDA3, PDGFRB, NXPH3, BLVRA, LRBA, MYLK, BRPF3, EED, DEPTOR, CACNB4, ISYNA1, RELA, MAPK14, RICTOR, IL1B, SKIL, F10, PRNP, PRDX1, PATJ, CHAF1A, RAB35, DOCK5, PSMC5, STARD13, ADRB2, PSMA2, HMGCR, IKBKG, TNFRSF1B, PPP4C, SHC1, RHOH, RIN2, EIF1B, CALR, CTNNBIP1, JAK2, HIPK3, S100A8, ABAT, VTA1, SIRT1, RPS9, CAV1, GRIP2, PCDHA7, EGF, NR3C1, ALB, PIK3R1, PSMD2, GSTP1, PPM1B, ATXN1, NEK8, USF1, HDAC2, TOP1, APOL5, FGB, BRMS1, MTA2, ECT2, ELK1, PDE4D, NME2, CIAO1, PTPRE, NCOR2, HSP90AB1, TLN1, APBB3, FCGR2A, EIF4ENIF1, PSEN1, GABARAPL1, NR0B1, ARRB2, NFASC, DNAJB6, BMP1, CACNB1, FES, MMP2, PSMB9, PPIA, CCNE1, MAGI1, PSMA1, CLEC3B, GIPC1, SLC2A1, TFE3, ACTR6, GABBR1, CRK, ILK, BCL2, MTOR, PPP2CB

Column: srep00052-s1.xls-Global_My-DTome-fenofibrate
Caption: Supplementary InformationDataset 1
Genes (1166): SNX1, HTR1B, TNS2, SNRNP40, DNASE1L2, SOS2, TLR3, RAF1, PIK3R1, SNTG2, ACHE, SH3KBP1, PPFIA3, PPP2R2D, MTA2, EPS8, EIF2S1, ESR2, PTPN1, PDE6H, IMPA1, GAB1, TCOF1, JMJD1C, IL6R, PRKCA, DRD3, GRIP1, HSP90AB1, RRM2B, JUN, TERF1, SLC22A11, SCNN1G, THBD, SLC6A3, PDE6G, AHSA1, PLD2, HRH1, FLOT2, F9, HNRNPC, FBL, GSKIP, KCNN1, GABRG2, EEF1G, SF3A1, HDAC9, RPP38, P2RX7, CRMP1, MAP1A, CNTFR, EIF2B1, TAP1, C7orf25, ABCG2, SLC12A1, KCNIP2, TMEM74B, GULP1, MED17, SPOP, STX1A, NR0B1, UBR1, RING1, VPS4A, PDE4B, ATP2A2, TGFBR1, PTGIS, SERPINB6, PDCD6, NOSTRIN, YWHAQ, AVPR2, TACR1, FCGR3A, RAN, VWF, MAT1A, AIP, UBQLN4, NT5E, GPC2, SP1, EFNB1, PRTFDC1, PDIA3, CLTCL1, MMP2, TOPBP1, EWSR1, COTL1, TRPV4, KLK6, PPP2R5C, CCND1, PIK3R3, PLA2G2E, EDNRB, HSPB1, CHP2, CACNB2, OPRD1, SEC14L3, PLAT, COPS6, PPP2R5E, NCOA2, RBX1, CCT7, LCP2, CAV1, ABR, SIN3B, SLC22A3, UBLCP1, SRC, ABCC4, CSF1R, SNRNP200, DRD1, ATP1B1, CDC73, TRAF6, SRSF1, GC, PSMC4, ADRA1B, TMEM43, PROS1, CEP126, PTPRK, NCOA7, PSMB5, CACNA1G, RNF5, SLC2A1, HTR4, HTR1E, TP53BP1, HCLS1, FGA, ARNT, TPSB2, KRT17, SLC9A1, PAX7, NCOA1, RACK1, ASH2L, SERPINA1, CHRM5, MDFI, FAM120A, NUDT18, BAG1, XIAP, RDX, CANX, HSPA9, MPDZ, GEMIN4, SKP1, FASLG, NBR1, ANKLE2, FKBP1A, PTPN11, UBE2D4, ELP1, CASP9, TFG, HEATR1, CFTR, MAT2A, GUCY1A2, RBBP6, PTGS1, SEMA7A, KCNK6, HIF1A, SQOR, HNRNPA1, ZZEF1, PDE5A, ABCC8, CACNA2D1, FASTKD4, TJP1, ANXA2, VCAM1, OSBPL5, STAC3, CP, ENPP1, XDH, SNTA1, HTR2B, UBC, TRIP12, KRTAP4-12, EP300, KIFC2, EXO1, GABRR2, HNRNPU, HNRNPA2B1, THRAP3, KAT7, PROCR, ITGB3, SCN10A, FKBP2, BTC, RORA, SVIL, PRR14L, HDAC2, THRB, FDPS, INPP1, PSMB9, TUBB, MKI67, CXCL11, NEDD4, PRKCD, TBP, SGK1, ADRB2, HNRNPL, CKAP5, BEND5, IGBP1, PSMB1, SUMO2, NR3C1, PNO1, RNF2, NUCLEOLIN, CBS, CYP11A1, SGSM2, TP53, RALBP1, S100A7, PSME2, CIRSR, ADRA2B, CCR1, CACNA1F, AHR, RARRES1, NPPB, AR, IL6, PANX1, CACNA1I, ATP1A1, IMPA2, PDE4D, EPB41L3, CTTNBP2, CLEC3B, YES1, GABRR1, TRIP13, STAT5A, CHD3, GABRB2, RAP2A, RIN3, MTA1, NCOR2, KCND2, SLC12A3, TULP4, PAH, SHANK3, H1-4, F2R, ADORA3, WFS1, VBP1, CRYZ, CHRNA7, PGR, VPS13A, C1S, SLC6A4, CACNA1A, BMP8B, HPRT1, PTPRS, PRR5, DNAJB1, MUC1, LYN, REPS1, FCGR2A, PTPRB, PRDX1, GJA1, VAV1, LMO7, GLRA1, XRCC5, OPRK1, MED28, PSAP, LPAR2, PSMB10, TSPO, C1QC, HSPA5, RXRA, UBE2D2, CDON, HTR3A, HTR1D, EIF2B3, SLC6A2, PFDN6, ABCA1, KCNN3, ACTB, NR1I2, SCN5A, GOPC, CALM1, FOXO1, SPTLC1, PTPN3, DLST, KCNMB3, RIN1, GYS1, BCHE, PPME1, TPM3, PRLR, PSMD1, WSB1, LRP1, TBK1, MAP3K3, MLST8, CA2, FDX1, EDNRA, GAPDH, NONO, TCF4, PIAS1, FCGR2C, KCNK2, SMARCA4, AP1B1, ABAT, SCNN1A, PSMA3, NBEA, FUS, FCGR2B, ERBB3, SEC14L4, PDZK1, H1-10, HAX1, UTP14A, RXRG, MAPK8IP1, CSNK2A1, KITLG, DNAJA1, MED31, PRPF8, ANXA1, CCT8, CBL, GRIA1, PRMT2, RRM1, PPP2R3B, KCNK1, MTOR, ORM1, PLA2G2A, ARRB1, NDUFS6, DSP, SLC22A6, PXN, ADRA1A, DLGAP3, PIK3C2A, CCR2, NALCN, CRKL, APOA2, CDKL5, TOP2A, SPDEF, FYN, SCN1A, SLC3A2, HSP90B1, RFX5, PRICKLE3, IL1R1, ATP6V1A, APBA1, TSKS, KCNMB1, PARP1, GSK3B, CATSPER1, POR, ADAM15, DAXX, RGS12, AKT3, MAP3K1, CA3, DHX9, CUL1, TYK2, GLIS2, SORBS1, DRD2, SFPQ, KCNIP1, MAPK3, PDGFRA, GABRA6, ESR1, DRAP1, SMARCA2, CLINT1, KCNH6, HSPA2, P2RY12, TPT1, TUBA4A, SERPINA5, GRIA3, ERBB2, MBP, MAGI2, HRH4, KRT8, WASF1, CASP1, PPARA, NISCH, MED8, CACNA1D, ADCY8, CNTNAP1, HCN4, CACNB1, PIK3R2, CERT1, PPP5C, CDK7, PIAS3, PRR13, RANBP9, APAF1, CTNNB1, HTR7, CACNA1C, ATP2A3, GTF2F1, DISP3, THEM6, PLCG1, APP, OPRM1, CHRM4, YBX1, PA2G4, RBBP5, CMPK1, KRT1, S100A4, EPHB4, CBLB, USP33, DNM2, CTNNA1, PTPN12, TTR, CLTA, ALDH1A2, SOS1, SPEN, NIF3L1, GHR, PFDN5, SUV39H2, GNS, KRT6A, HPSE, SLC22A8, PSMD2, GNAQ, ALCAM, CCT4, GRB2, NCOA3, TOP1MT, CXCL8, ASMTL, MAT2B, RYK, SH3BGRL, CA1, DDX17, KMT2B, SMARCC1, PRNP, SMARCD3, KCTD17, ACADSB, FGFR3, AIFM1, F5, PCMT1, MED25, TCF7L2, PEA15, HSPA8, CHRD, DDX5, PRKCB, STUB1, ATXN10, PDCD6IP, UBE3A, AMD1, CYTH1, VCP, YWHAH, DDX23, MAOA, CCL11, DDX3X, UTRN, PDE1B, NIN, ELOB, HSPD1, NDRG1, KCNJ5, PTN, AKAP12, SLC23A3, CCNH, TGOLN2, SNX8, NOD2, GABRA1, PGA3, FGFR1, RB1, PEX19, CCT5, ABL1, CACNB4, WNK3, YBX3, TLN2, CDCP1, MAP3K14, CACNA2D2, MUC13, ETS1, TSG101, NR3C2, DHODH, RGS22, GABRP, DLGAP1, F10, RCN1, PTPRO, RPS6KA4, EEF1A1, UNC119, BRCA2, IGF1, XPOT, PDE11A, OBI1, CSMD2, PDGFA, MAP2K5, ADRA2A, HCK, NQO1, PTGR2, KCNMB4, HCN2, PTGDR2, IGSF21, DDR1, CHRM1, MS4A5, CDK4, OSTF1, PPP2R1B, CTNND1, IGF1R, TRAPPC3, SAFB2, PSMA6, NOP2, CA14, EPPK1, RIC8A, GGCX, RHEB, ASIC2, FCGR1A, LPL, NR2F1, KCNJ11, DLG3, CXCL10, MSH5, MAPKAP1, RET, MMP9, GABRG3, RAC3, NDUFC2, ITSN1, IL1RAPL1, NCK1, SHC1, SCNN1B, ANKS1B, SLC25A5, FAM107A, RCN2, SNRPA1, IPO7, PSMB7, SMARCD1, JAK1, PPFIA2, YWHAB, PPP2R5D, TGFA, SF3B1, STRN3, KRT18, IRS1, DHX36, PLAU, HSPA1L, PTPRJ, LEO1, FN1, PPP2R5A, ALOX12, GAB2, KAT5, CYCS, TIMP2, CA4, AQP1, F2, ADRB3, NCOA4, CCT6A, BCAR3, LRRC59, PPFIA1, GPRC5A, LRIF1, CASP8, SERPINB2, GSTP1, HNRNPR, PPP3CA, CACNA2D3, RASA1, HRH2, DARS1, POLR2B, ARHGEF12, LCN2, PTPRN, VTA1, RASSF1, SQLE, RPTOR, CAMLG, NAT10, NSD2, ATXN2L, MAPT, B3GNT9, APOL5, FOXO3, ACLY, CALR, KIDINS220, KCNN2, KAT2B, TJP3, GNA11, SLC9A2, CCT3, DBH, AKT1, TTYH3, SEC61A2, SLC12A5, SEC13, WDR5B, USP19, PTPRG, PTK2B, SUV39H1, SIKE1, DAAM1, ADRM1, H1-6, PTPN2, LIG1, LRRFIP2, GABRA2, CATSPER2, EFEMP2, PDGFRB, PDE1A, CXCL2, DRD4, SURF2, CHRNA3, ADRB1, FEZ1, PTGS2, SLC24A1, TSC22D4, CTTNBP2NL, OGN, TUBB1, FCGR3B, RABGAP1, NOS2, CAPRIN1, FASN, ZNF253, FAM110A, ICAM1, GLO1, CACNB3, RAC1, PFDN2, SYT1, PPARGC1A, RICTOR, ATM, RUVBL1, CXCL5, FGB, GABRE, NOS3, CACNA1B, HID1, TMPO, CLN5, BIRC7, HSP90AA1, FOXF2, STRN, KCNMA1, GNMT, SLC35F6, RUNX3, CCL2, GABRB1, DDX20, AGTR1, AKR1C1, DERL1, PDPK1, SCARF2, ALOX5, HSD17B4, HTR1A, SORL1, TP73, CYP11B1, DST, SCNN1D, RAD51, IL6ST, PTGIR, CLCA1, PREX1, SERPINE1, SGO1, CSMD1, STAM2, TYMS, PSEN1, KCNN4, SFN, ASIC1, SYK, CALU, CCDC85B, UBQLN1, HNRNPH1, INSR, PSMB2, GH1, BGLAP, GEM, C1R, MYCN, PTPRE, ACE, AKAP6, ACAP1, ACE2, DPP4, NOTCH3, GABRD, PLAUR, STRN4, ITGB2, ADAM10, IER3, USF1, CCR5, PPARG, KRT5, SRD5A1, IL1B, NSF, CELSR3, ICAM3, ABCC1, GPR45, RIF1, ABCC2, GABRQ, NKX2-1, CYP19A1, YWHAZ, TMOD3, PPP2R5B, CKAP4, PLEKHA6, COPB1, SLC25A3, STAT3, SCN9A, KRT14, DHFR, KIT, CAPNS1, PDE4C, ITGAL, GABRA5, TXN, EGF, CD59, EPS15, ABCC3, SH3GL2, S100A9, BCL2L1, SPICE1, HBA1, THRA, CCT2, UBE2I, RARG, KLK1, TCF7, BCAR1, NCK2, TOP1, MTA3, PTK2, HTR6, XPO6, HOXC10, GNAI2, DDC, CNBP, RAD51C, TBL3, ATP6V0C, CTDSP2, PPP3R2, SH3BGRL2, PPBP, LIPF, PTPN4, PLG, VTN, ADORA1, EPCAM, PDE4A, FAT1, RABGEF1, KCNMB2, SNTB1, HTR2A, CHGB, CXCL9, ERG28, FOXM1, PSMB3, DNAJA2, PTPRC, DDX21, FGF2, PPP2R2A, LAMC2, GABRA4, CEP43, PIK3C2B, TGFB1I1, EPRS1, CACNA1H, SNX9, PPP2R1A, SEC61A1, PPIA, SIN3A, PRKDC, SELPLG, SLC12A2, H1-2, BCR, NTAQ1, STAT5B, EGFR, ABCB1, ATAD3A, IMPDH2, FGG, PSMB4, HNRNPF, PRKG1, CYP51A1, ITGA2B, TOP2B, PFN2, PLEKHF2, TIAM1, TUBB2A, SRM, TUBA1A, PPP2CB, MUC2, TMBIM4, TNK2, ADORA2A, CYSLTR1, MGST3, DTNB, CEP170, DLGAP4, CSE1L, FIP1L1, ERBB4, EMD, BAG6, FANCI, ADAMTS13, CRP, RYR2, RACGAP1, MS4A1, NCF1, CALY, SYNJ2, TDO2, HNRNPK, MDM2, CHRM2, ACSL4, XPNPEP3, FAAH, PPARD, ARHGEF11, ITPR1, TCP1, RGS20, MAPK1, IL1A, AKAP5, NR2C2, PRKAB1, YWHAE, IGF2BP1, PKP2, YWHAG, CRK, HMGCR, GABRR3, KCNH2, CCR4, GRN, MED1, CDAN1, SFXN3, AHSG, ZBTB16, ATP5F1B, SLC12A4, FHL2, MBD1, SMAD1, EIF2AK3, PREX2, DISC1, KPNB1, GP9, LGALS3, NHERF1, TRIP6, SETDB1, RPF2, INS, ABCC9, PPP2CA, PPP1R9B, DNAJA3, CDH1, NLRP1, F8, SNRNP70, MAP3K7, SELP, LIN7C, AKR1B1, SNAPIN, KCND3, CHRNA4, IKBKE, HIC1, RPS6KB1, PCM1, PSMD8, IFI16, S100A11, TRIM29, RTL8C, GABRA3, FXR2, PRR14, HEXA, ADRA1D, GSTK1, LIMA1, DAB2, ZBTB17, GABRG1, PF4, GRIK2, PSME1, GNRHR, ALPG, PDE7A, GRIA2, CACNA1S, TRO, PSMC3, C1QA, PTPN6, AVPR1A, MED29, SLMAP, RBM48, TRDMT1, PRSS1, HNRNPA3, CSK, INPP5D, SNX6, ERBIN, EFTUD2, ADORA2B, RPS3A, SERPINC1, XPO1, NFKB1, AKT2, ING1, LMNA, VEGFA, CXCL12, FAU, NPM1, NTRK1, FLNC, CSTB, PARK7, ALDH2, NHERF2, TRIM41, DGKA, FGFR2, PNLIP, KCNJ1, GAK, ADRA2C, IKBKB, COLQ, PICK1, EPHA2, CACNG1, GABRB3, LGALS4, ALDH1A1, FLNA, SNX4, PIM1, CTRB1, STRAP, CAV2, QPCTL, KCNH7, SNTB2, ELAVL1, RXRB, ABCB11, TPO, PKP4, NCOA6, APPBP2, CLCN3, HTR2C, PTPN9, ENO1, CASP3, SSTR2, NCKAP5, CHRM3, NUCB2, UBA1, FYB1, VKORC1, SEC14L2, PDE3A, KCNJ12, PDE7B, C1QB, TUSC2, ELOC

Column: srep00052-s3.xls-Module_1-F10
Caption: Supplementary InformationDataset 3
Genes (38): TCF4, NKX3-1, DDX17, SF3B1, TCOF1, FBL, NAT10, HNRNPU, H1-2, HNRNPL, ELAVL1, DDX21, HNRNPR, MKI67, TOPBP1, PRKDC, HNRNPA3, HNRNPC, HNRNPA2B1, EFTUD2, PIN1, NUCLEOLIN, HNRNPK, H1-10, RANBP2, TOP2A, HNRNPA1, TOP1, SFPQ, SRSF1, DDX23, DHX9, NOP2, NONO, MGST3, SNRNP200, PRPF8, DDX5

Column: srep00052-s3.xls-Module_2-KCNMB1
Caption: Supplementary InformationDataset 3
Genes (90): POLR2B, PLEKHF2, CTSD, MAPK1, HID1, SMARCA2, BLVRA, VTA1, XIAP, ARR3, XPO6, CAMLG, MAP2K1, PACSIN3, NUCB2, PCM1, PARP1, SRM, IGF2BP1, NPPB, NMT2, CASP9, GEMIN4, EWSR1, ACLY, DDX20, NIN, JUN, PEA15, MAT1A, DDX3X, NIF3L1, APAF1, GNMT, GAPDH, PSEN1, MBP, DEAF1, UPF3A, RGS22, BICD1, YBX3, DMWD, GSKIP, CASP3, AKT2, BIRC2, BCL2, DHX36, SMYD2, FUS, MAPT, OBI1, TUBG1, AMD1, WNK3, MYCN, ID2, SF3A1, STRAP, CBS, AKT3, RPF2, HSD17B4, ELP1, AKT1, IMPDH2, GYS1, MAT2B, DUSP1, QPCTL, NUDT18, AXIN1, YBX1, FXR2, NBR1, IER3, H1-6, GSK3B, KRABD3, LCK, CASP8, CERT1, FIP1L1, MAP2K5, SNRNP70, IFI35, ELK1, BIRC7, SPICE1

Column: srep00052-s3.xls-Module_3-BCHE
Caption: Supplementary InformationDataset 3
Genes (121): TPM3, HSPA2, SFXN3, PSAP, TIAM1, CLTCL1, ACADSB, ATP2A2, SEC61A1, SNX9, B3GNT9, MS4A5, COPB1, LGALS4, USP19, NHERF2, GNAI2, LGALS3, CSTB, VPS4A, TMEM43, XPO1, EPCAM, CALU, BCAP31, RACK1, EXO1, LIMA1, VCP, AIFM1, TMOD3, DNAJB1, XPNPEP3, BCR, DAB2, LMO7, CD59, CAPRIN1, APOA2, WSB1, RNF5, LRRFIP2, AHSA1, S100A7, LIN7C, FAM120A, HSPA1L, TFG, MUC13, FLOT2, GRN, PDZK1, CLINT1, DNAJA2, AP1B1, RCN2, NCOR1, HAX1, ATAD3A, ADCY8, DERL1, ETV6, PDCD6, HSPA5, SORL1, ATP2A3, SH3BGRL2, SQOR, CFTR, SEC61A2, PCMT1, PLD2, HDAC9, HSPB1, WFS1, PSME2, CAPNS1, TJP3, ABAT, CLTA, HCLS1, ACHE, PLEKHA6, DNAJA1, RCN1, LMNA, USF1, REPS1, CSE1L, SLC9A2, ELOC, THEM6, ELOB, KPNB1, SPTLC1, EMD, ENO1, SVIL, HDAC3, HSPD1, GNA11, SNX4, FAT1, CEP170, RYR2, MUC2, TRIP12, IPO7, EPS8, CLCA1, IL1RAPL1, CLCN3, ATXN2L, RYK, GOPC, HSPA9, CDH1, S100A9, LPAR2, COLQ, HDAC4
